Gene lists read by software from the paper's tables and supplementary files (Rummagene). Names were converted to human gene symbols, whatever the organism studied; row order is not kept.

Genes (8): XBP1, TMEM45A, HSP90B1, EYA3, MANF, PDIA6, ATF6B, CA9
Column: 41419_2019_Article_2088.nxml--Genes
Caption: were added and the samples were shacked vigorously for 2–3 min. After centrifugation at **1**  Primers used for qPCR and PCR23 kDaATF6BCAIXCalreticulinEYA3HSP90B1MANFPDIA6TMEM45AXBP1

Paper: PMC6892797
